Paper: PMC7212599
Gene lists read by software from the paper's tables and supplementary files (Rummagene). Names were converted to human gene symbols, whatever the organism studied; row order is not kept.

Column: 13000_2020_Article_971.nxml--MMR
Caption: mismatch repair (MMR), Fanconi Anemia (FA), homologous recombination (HR), checkpoint and others [26]. (Table **1**)  DNA damage repair genes included in FoundationOne CDx NGS panelATMATRCHEK1CHEK2MDC1
Genes (5): MLH1, MSH2, MSH6, PMS1, PMS2

Column: 13000_2020_Article_971.nxml--FA
Genes (7): BLM, BRCA2, BRIP1, FANCA, FANCC, PALB2, RAD51C

Column: 13000_2020_Article_971.nxml--HR
Genes (9): BRCA1, MRE11, NBN, RAD50, RAD51, RAD51B, RAD51D, RAD52, RAD54L

Column: 13000_2020_Article_971.nxml--Checkpoint
Genes (5): ATM, ATR, CHEK1, CHEK2, MDC1
